Source: Rummagene, which extracts columns of genes from supplementary tables. Genes are given as human symbols even where the study used another organism, and not in the table's order.

Genes (39): MEF2C FOXG1 IL7 ABCC4 NEDD1 DNAJC19 CD109 CTNNA3 TBX20 DUSP2 VRK1 LRFN5 LMOD1 COL12A1 SORL1 ID2 NOVA1 CDC73 PROX1 TBX2 SOX2 COL1A2 ZNF804B BCAS3 PRKD1 ZBTB20 SOX9 CLCN4 KIRREL3 FGGY FGF9 NR4A3 CDH11 NR2F1 UBE2E3 PFKP NFIA ALG1L2 MKI67
Column: media-4.xlsx-nearest_PCG_to_disrupted_lncRNA-PCG_name; media-4.xlsx-nearest_PCG_to_disrupted_lncRNA-PCG_Ensembl_ID

Paper: PMC11213069
